Paper: PMC5116096
Gene lists read by software from the paper's tables and supplementary files (Rummagene). Names were converted to human gene symbols, whatever the organism studied; row order is not kept.

Column: ncomms13490-s5.xlsx-Supp_data_4-Unnamed_3
Caption: Supplementary Data 4Conditional analysis for twelve variants representing independent height signals that show a significant refinement of reported height signals
Genes (10): KDM2A, SLC44A4, CENPP, CD79B, BRICD5, NPR3, FILIP1, ID4, DIS3L2, FGFR4

Column: ncomms13490-s5.xlsx-Supp_data_4-Unnamed_9
Caption: Supplementary Data 4Conditional analysis for twelve variants representing independent height signals that show a significant refinement of reported height signals
Genes (31): DNM2, B3GNT7, EIF4E2, FGFR4, UBN1, MAP3K3, CSH1, ID4, CREBBP, SKIC2, DOT1L, ADCY9, MICA, ZNF213, NPR3, PSORS1C1, CD79B, ILF3, CASKIN1, TNXB, CSH2, NUCLEOLIN, CCDC47, RHOD, DIS3L2, NSD1, CCNF, FILIP1, IPPK, PRRC2A, ABCA3

Column: ncomms13490-s6.xlsx-Supp_data_5-Unnamed_3
Caption: Supplementary Data 5Conditional analysis for thirteen variants representing novel independent height signals
Genes (10): ACAN, GH1, ZFAT, TET1, ADAMTSL4, ADAMTS10, NPR2, LECT2, RTL1, ADAMTS17

Column: ncomms13490-s6.xlsx-Supp_data_5-Unnamed_9
Caption: Supplementary Data 5Conditional analysis for thirteen variants representing novel independent height signals
Genes (19): ANP32E, ZFAT, ADAMTS10, CD79B, MTMR11, OTUD7B, SV2A, ADAMTS17, MAP3K3, CCDC47, ACAN, DNA2, MYPN, CHSY1, KCNQ1, CSH1, CSH2, INS-IGF2, MYO1F

Column: ncomms13490-s3.xlsx-Supp_data_2-Unnamed_3
Caption: Supplementary Data 2Association results for the 63 variants representing independent signals with genome-wide significant association with height
Genes (44): ZFAT, SLC44A4, PLAG1, LECT2, CCND2, ADAMTSL3, FGFR4, ZBTB38, DIS3L2, H2AC7, GH1, KDM2A, TGFB2, GNA12, CABLES1, SLC35D2, CD79B, FGF18, LCORL, KCNQ1, ID4, JAZF1, HMGA1, CDK6, ADAMTS17, SERPINH1, GDF5, FNDC3B, BRICD5, TET1, ACAN, FILIP1, ADAMTSL4, RTL1, HHIP, NPR2, NPR3, PITX1, ADAMTS10, CENPP, PML, PAPPA, EFEMP1, ATAD5

Column: ncomms13490-s4.xlsx-Supp_data_3-Unnamed_3
Caption: Supplementary Data 3Conditional analysis for 38 variants representing reported independent height signals
Genes (25): TGFB2, SLC35D2, CCND2, HHIP, JAZF1, ZBTB38, GNA12, CDK6, CABLES1, PML, H2AC7, GDF5, PLAG1, PAPPA, KCNQ1, ADAMTSL3, FNDC3B, ATAD5, PITX1, EFEMP1, ZFAT, FGF18, SERPINH1, LCORL, HMGA1

Column: ncomms13490-s4.xlsx-Supp_data_3-Unnamed_9
Caption: Supplementary Data 3Conditional analysis for 38 variants representing reported independent height signals
Genes (56): JAZF1, SMIM29, CCND2, MTMR11, ILRUN, DEF6, CREB5, ATAD5, KCNQ1, IGF2BP2, COLGALT2, FGF18, ZFAT, FKBP5, HMGA2, GNA12, TRA2B, OTUD7B, FBXW11, PAPPA, FNDC3B, EFEMP1, MSRB3, ADAP2, CRADD, ADAMTSL3, C14orf39, PML, H2AC7, ITPR3, LAMC1, INS-IGF2, SMARCA5, RREB1, PLAG1, SERPINH1, SV2A, GDF5, PTCH1, HHIP, CABLES1, AOPEP, ZNF367, ADGRG6, BHLHE40, TEFM, CDK6, TSEN15, BMP6, SH3GL3, TGFB2, ZNF76, ANP32E, ASTN2, ZBTB38, LCORL
